Gene lists read by software from the paper's tables and supplementary files (Rummagene). Names were converted to human gene symbols, whatever the organism studied; row order is not kept.

Genes (6): AMH, BMP2, BMP5, BMP8A, GDF2, GDF7
Column: main.nxml--Ligand

Paper: PMC6293316
